Paper: PMC7686230
Gene lists read by software from the paper's tables and supplementary files (Rummagene). Names were converted to human gene symbols, whatever the organism studied; row order is not kept.

Column: v1.xml-Table_4-Gene
Genes (5): KANSL1 NSF CRHR1 SPPL2C MAPT
